Paper: PMC7987752
Gene lists read by software from the paper's tables and supplementary files (Rummagene). Names were converted to human gene symbols, whatever the organism studied; row order is not kept.

Column: 41419_2021_3513_MOESM1_ESM.xlsx-Sup_Table_1-Gene
Caption: In a second step, we extended the genetic study to an independent cohort of 7**1**  Supplementary Table 1
Genes (9): SMURF1, HECW1, SMURF2, NEDD4L, WWP2, WWP1, ITCH, HECW2, NEDD4

Column: 41419_2021_Article_3513.nxml--Gene
Caption: levels of the nine HECT family members by qRT-PCR using specific primer pairs (Table **2**)  Real-Time PCR primer sequencesWWP1RvWWP2NEDD4NEDD4LITCHSMURF1SMURF2HECW1HECW2GAPDHACTBRPLP0
Genes (12): WWP2, HECW2, GAPDH, ITCH, WWP1, NEDD4, NEDD4L, RPLP0, ACTB, SMURF2, HECW1, SMURF1
